Paper: PMC12013340
Gene lists read by software from the paper's tables and supplementary files (Rummagene). Names were converted to human gene symbols, whatever the organism studied; row order is not kept.

Column: EMS211999.nxml-Table_2-Gene
Genes (14): CDK16, PRDM2, NASP, DROSHA, FNBP1, MAP3K4, INHBB, SP3, ATRN, ARID3B, MYO18A, GPS1, TRERF1, NAMPT

Column: EMS211999.nxml-Table_3-Gene
Genes (6): CUL5, GRM4, GTF2A1, MYBL2, ACVR2A, MYO18A

Column: EMS211999-supplement-Supplementary_Tables_and_Figure_Legends.docx-0-Gene
Genes (6): KMT2C, TYMP, GDF5, CDK13, DPF2, ANKRD11

Column: EMS211999-supplement-Supplementary_Tables_and_Figure_Legends.docx-1-Gene
Genes (6): IGSF10, CHD7, LGR4, GHSR, MC3R, TP63

Column: EMS211999-supplement-Supplementary_Tables_and_Figure_Legends.docx-2-Gene
Genes (17): DROSHA, MYBL2, GRM4, ACVR2A, MAP3K4, PRDM2, ARID3B, NAMPT, GPS1, NASP, SP3, GTF2A1, CUL5, ATRN, INHBB, MYO18A, FNBP1
